Gene lists read by software from the paper's tables and supplementary files (Rummagene). Names were converted to human gene symbols, whatever the organism studied; row order is not kept.

Genes (34): ABCA1, AHNAK2, APOE, ATP6V0A4, CREBBP, CYP2J2, EDAR, FA2H, FCER1A, FLRT3, GATA2, GLI2, HSP90B1, IRF6, KRT1, LEPR, MGMT, OTX2, PER1, PEX6, PHKB, PITX2, PPIG, RMI1, RXFP2, SFTPD, SLC40A1, TMC8, TNFRSF10A, TRIML2, TTN, UGT1A3, USH2A, WSCD2
Column: ACEL-19-e13216-s001.docx-1-Gene_1
Caption: were significantly associated with ELLI status (Figures S3, [Link], [Link], [Link], [Link] and Table **S1**)  Click here for additional data file

Paper: PMC7576295
